Paper: PMC9161725 (part 3 of 3)
Gene lists read by software from the paper's tables and supplementary files (Rummagene). Names were converted to human gene symbols, whatever the organism studied; row order is not kept.

Column: Table_3.xlsx-Genecards-Gene_Symbol
Caption: obtained 320 DEGs with GES86282 and 176 DEGswith GSE133751 datasets, respectively (Figures 2C, D; **Supplementary Table 3**)  Related targets of EHF  Click here for additional data file
Genes (637): SFTPA1 F3 GYPC IDO1 IL16 ENO1 KIR3DL1 MTHFR SLPI MMACHC IL27 CDKN1A GC SAP30 SERPINA3 CXCL11 VDR ITCH CNDP2 ACKR1 KIR2DL3 PIK3R2 CD4 RSAD2 CYBB TLR4 AXL OTC IL10 NPPA SST FOS NEU1 CX3CR1 MUC5AC CYP51A1 SHH TNFRSF9 LCN2 C4A FUT2 ERCC2 CFD NLRP3 CCK PLIN1 CFP CLU PYY TCN2 CCND3 CD83 CYP26A1 RNASEL CHP2 PNPLA3 WAS FGF23 CXCR3 POMC MTOR PPIA HLA-DRB4 FABP2 RBMS1 CFHR5 RNASEK MYC SARS1 TLR3 IFITM3 C1R ICAM1 CRBN ACADM ROM1 PICALM CSF2 NOS2 BAAT RBMS2 RB1 PECAM1 EDNRB HAVCR2 TMPRSS2 CFHR1 GSTM1 SHFL HADHA KL C5AR1 MMP9 NPY CLEC4M HP CTRL KCNJ11 DHFR ADRB3 LGALS3 ADCY10 PABPC1 SLC11A1 CS CRP MAPT PCNA PSEN2 CHEK2 IL1A AGER CAT TRIM21 IVNS1ABP IL12B FABP1 FASN AKT1 PLCL1 IFI16 NLRP12 ERBB4 STAT1 HLA-DQB1 STAT2 ETFDH EDNRA CANX VLDLR REN OPRM1 ADRB2 GJB2 IGFBP3 EIF2AK2 TGM2 GNB3 CYP1A2 KPNA2 CD28 CD209 NDUFA10 MDH2 RPA1 PPARGC1A MDM2 PSD3 HLA-DRB5 IL17A CD3G ERVW-1 CNR1 SOCS3 C4B PPARG RUNX1 MX2 G6PD CD8A CISH TF IKBKE HTR3A RAD51 GPX3 F13A1 NPM1 IL2RA ST8SIA2 TLR7 PRKCE CLDN5 MTM1 CXCL2 HLA-DPA1 HLA-G GAL ODC1 HMGCR PRKN IL21 CNTF CGAS PIK3C2A ALDH9A1 SCGB1A1 CD34 RBP4 SERPINE1 FGFR1 CDK9 ACTB TRIM25 CFHR2 PPARA INF2 APOB TP53 FGB TYR FAM13A STIM1 NFE2L2 IL32 EZH2 MAPK14 TJP1 CFH F9 OCLN IGF2BP2 PTGDS HNF1A BST2 TGFB1 IDH1 NOS3 CYP11B2 ENPP1 HDC CFHR3 HSD11B2 MORC3 UCP2 TNFSF10 RANBP2 FCN1 PPP1R14A LMNA RELA NFKB1 GUSB OXT GDF15 NFKBIA HGD SLC25A6 XPA IRF3 CP IPO5 IL1RAP FGF2 MAPKAP1 CD14 B2M CDKN2A ERCC5 SERPING1 FLI1 PTS NAGLU SERPINB1 HLA-DRB3 IFNAR1 SOD1 PPIG FABP12 PRODH HLA-DRB1 IL6 CCR6 RIGI RETN WFS1 SFTPD IKBKB IL5 CDK6 KRT8 TLR9 VCAM1 AGBL2 LEP CD55 ADIPOQ PTH CFB FYN BCL6 CCR3 F8 PLG OMP PTH1R EGFR ABCA4 ERN1 KIR2DS4 HNRNPK RPS27A NR1H4 PTPN1 BMP7 IL12A PDGFB LACTB SERPINA1 PPIB THBD CALCA NPHP3 CYP27B1 ADA2 IL18R1 CEBPB CCR2 IL1B RAB11A ABCA1 CYP3A4 CHUK APOA1 SLC4A1 SDHB PON1 C3 ORM1 CFHR4 NCOA3 AHSG IFNA1 G6PC1 HTR2C FAH BMP6 SELP PAH GCG IFNL3 CD3D SELE IL13 ADA PCCA ADAMTS13 INHA HSPD1 HTR2A SLC6A3 HDAC4 CFI ELANE CETP CD40LG IRS1 ITIH4 HTRA1 COX5A NUP98 RNASE3 CDKN2B NR3C1 ACE2 IRF7 TRAF3 MAOA PLAT SCARB2 TOPBP1 KRT18 CXCR4 F10 GTF2H1 CD59 PGR SLC34A1 HLA-A CALR ADORA3 AKT2 KRAS TGFA MAVS RBX1 IFNB1 JAK1 MAPK1 ESR2 VTN MASP2 IGF1 IGFBP1 RARB ALB STMN2 GSR SOCS1 CCL2 IFNG JUN FCER2 DPP6 GSTP1 CCL17 FLT4 MINK1 CBL MAPK8 IFITM2 BSG RHOA PACRG PI3 XDH ADRB1 IRF1 SON EIF2S1 IL6ST TERF1 PRNP GHRL VWF NPPB CES1 DNAJC3 PAF1 CACNA1A CPSF4 LPL ANXA5 BDNF IAPP IGLON5 CTSD EGR1 SLCO2A1 CD36 LIPC APOC3 COLEC11 KDR HCRT SREBF1 DRD2 SMPD1 SNCA RASA2 CTSB DPYD KPNA5 GLP1R ESR1 IL18 TNFRSF1A NAMPT VKORC1 PRSS1 UNC93B1 TNF CASP3 APOE VRK1 H2AC18 TAT C1S CCR5 TFAP2A CD9 PTK2 PROX1 TRIM5 MOG HLA-DQA1 FCGR2A ERCC6 TRIB3 CXCR2 IL4 AGBL4 IL2 PTK2B HIF1A YWHAE KNG1 PIK3R1 IFITM1 ITGAV UCP1 CD46 L2HGDH INS FGF1 DDX3X DDB1 HSP90AA1 EIF2AK3 HTR1A CD79A C2 CCL3 SKP2 APP VEGFA CXCL10 IFNA2 GPT LTF TUBB CYLD LEPR DDX41 ISG15 SERPINC1 ERCC1 ABCB7 UMOD CCL4 SRD5A1 DGKE SLC6A2 CXCL13 PTPN11 SLC6A4 NPPC VDAC1 PIK3CG MBP LBP FGA PKD1 TPSAB1 DSG1 RAG1 PTX3 GPBAR1 CSRP1 TNFSF13B TNFRSF4 ARMS2 PTPN3 XRCC6 ACE INSR IL6R TTR CCL5 PRKRA JAK3 LAMP1 FKBP1A VIP HCRTR1 CYB5A HLA-C HLA-B DHPS CXCL8 PDPN DDX17 CD3E BCL2 MUC16 SLC6A19 CFTR TBK1 HDAC1 OCA2 SRC MYH9 SCN2A HMGB1 SLC5A2 XPO1 HTT TCL1A ITGB1 CTSL FURIN CLEC12A FOXO1 BAP1 TLR8 PDGFRA AFP MYBPH AGTR1 STAT3 RECK PRKAA2 TXN IFIH1 THY1 CXCL5 FCGR1A CASR IL21R PNMA2 AGT GLO1 APOL1 GAPDH GTF2H2 CASP9 MB CCL11 PML GRB2 SIRT1 NXF1 LGALS9 FASLG PTGS1 SRPK1 PTHLH CPB2 SLC17A5 SLC7A11 OGG1 C5 CR1 FBXO3 DIAPH1 MX1 TNNT2 TRIM6 C3AR1 CRH DPP4 HSPA8 COL4A5 POLR2B PIGA PTGS2 CXCL1 GNPTAB TSLP CXCL12 BTD ATP1B1 MBL2 CCL22 CBARP SLC2A1 NR1H2

Column: Table_3.xlsx-OMIM-Approved_Symbol
Caption: obtained 320 DEGs with GES86282 and 176 DEGswith GSE133751 datasets, respectively (Figures 2C, D; **Supplementary Table 3**)  Related targets of EHF  Click here for additional data file
Genes (23): TNFRSF1A ACE GABRD RIPK1 ADGRV1 HCN2 SMAD4 HTR1A ENG SCN1B CPA6 JAM3 GDF2 HCN1 STX1B TRNT1 SERPINA1 GABRG2 CD209 ACVRL1 WDR1 SCN1A MEFV

Column: Table_5.xlsx-Sheet1-Entity_1
Caption: EHF, and puerarin obtained in the previous steps to construct the Protein-Protein Interaction(PPI) network (**Supplementary Table 5**)  PPI network of common genes  Click here for additional data file
Genes (84): NOS2 TNFAIP6 IFNB1 HMGCR TXN ICAM1 MPO TLR4 CFLAR RPS27A SREBF1 XDH ESR1 MAPK8 GPT STAT3 BID SLC6A4 AKT1 PON1 IL1B FASLG MAPK1 CLTRN SOD1 CASP9 EPX ALB SERPINE1 CYP3A4 PPARA IFNG IL2 MTOR CD40LG PTGS2 JUN NCOA2 ATF3 NFKB2 CAT EGFR NFKB1 RELB CEBPB MYC ACE NCOA1 TNF AIFM1 F10 SELP RELA STAT1 NFE2L2 TNFAIP3 IL1R2 TP53 GSR MMP9 NFKBIA TRIM21 FOS VEGFA PPARG SOD3 NFKBIZ PPIA NOS3 IGF1 REL NR3C1 AGTR1 PLAT CASP3 JUNB JAK3 S100A8 BCL2 IL6 SIRT1 PTGS1 HIF1A TGFB1

Column: Table_5.xlsx-Sheet1-Entity_2
Genes (84): IL1R2 HIF1A IFNG FASLG IFNA1 NR3C1 TNF IL1B SOD1 PPIG NOS3 F10 CASP3 ICAM1 JUNB SOD3 TXN MAPK1 HMGCR AGTR1 PPIA NFKBIZ MMP9 NCOA2 IL6 CASP9 RELA IGF1 GPT SLC6A4 STAT1 ATF3 VEGFA FOS PPARA PON1 JAK3 NFE2L2 CYP3A4 CEBPB MTOR REL MPO NOS2 CD40LG SREBF1 SIRT1 JUN ESR1 RPS27A PLAT TP53 IFNB1 SERPINE1 TNFAIP6 CAT CFLAR RELB NFKB2 EGFR AKT1 S100A8 NFKB1 TGFB1 ALB OPRM1 ACE2 NCOA1 TRIM21 MYC PTGS2 MAPK8 TLR4 SELP IL2 PTGS1 BCL2 PPARG NFKBIA XDH ACE GSR STAT3 IL1A
